Paper: PMC2978203
Gene lists read by software from the paper's tables and supplementary files (Rummagene). Names were converted to human gene symbols, whatever the organism studied; row order is not kept.

Column: 1471-2407-10-530-S1.XLS-Sheet3-Table_S1_Primer_list
Caption: The primer sequences that were used for both assays are provided in Additional file **1**  Additional file 1Table S1  Click here for file
Genes (14): SFRP1, NRAS, MGMT, CDKN2A, DAPK1, GSTP1, TP53, SOCS1, SFRP5, RUNX3, APC, RASSF1, SFRP2, CTNNB1
